Gene lists read by software from the paper's tables and supplementary files (Rummagene). Names were converted to human gene symbols, whatever the organism studied; row order is not kept.

Genes (42): AK9, ALG10B, ANKS1B, ARAP2, BMP7, CACNA1C, CELF4, CERKL, CERS6, CNTNAP5, CST5, CYP2C9, CYP4F2, DGKB, ELMO1, FGGY, GABRB2, GABRG3, IFNK, IFNL3, IL15, LMBRD2, LMO4, MAML2, MCTP2, MTARC2, NCOA3, NOL4, NUBPL, OR5H2, PALLD, PON1, QKI, RBFOX1, RORA, SLCO3A1, ST6GAL1, TRIM44, TRPM1, UBE3C, ZNF202, ZNF831
Column: v1.xml-Table_1-PMID

Genes (11): CYP2C8, FIGN, HLA-DRB1, IFNL2, IFNL3, MAFB, SLC6A11, SLCO1B1, ST8SIA6, UBE3C, VKORC1
Column: v1.xml-Table_1-Reported_Gene_s

Paper: PMC3003940
